Source: Rummagene, which extracts columns of genes from supplementary tables. Genes are given as human symbols even where the study used another organism, and not in the table's order.

Genes (15): FN1, ACTA2, MMP9, TGFB1, ITCH, HSPA4, BGN, THBS1, FYN, PIK3R1, MMP2, ITGA5, CTNNB1, BMP2, COL1A1
Column: oncotarget-08-70271.nxml--Gene
Caption: There were **1**  Top 15 hub genes with higher degree of connectivityCTNNB1FN1FYNMMP9COL1A1ITCHTGFB1THBS1MMP2ACTA2ITGA5BMP2BGNHSPA4PIK3R1

Paper: PMC5642553
